Gene lists read by software from the paper's tables and supplementary files (Rummagene). Names were converted to human gene symbols, whatever the organism studied; row order is not kept.

Genes (63): ATN1, ATP7A, ATP7B, BAK1, BAX, CASP1, CASP3, CASP4, CASP5, CASP6, CASP8, CASP9, CHMP3, CHMP4A, CHMP4B, CHMP4C, CHMP6, CHMP7, CYCS, DBT, DLAT, DLD, DLST, ELANE, FDX1, GCSH, GLS, GPX4, GSDMA, GSDMB, GSDMC, GSDMD, GSDME, GZMA, GZMB, HMGB1, IL18, IL1A, IL1B, IL6, IRF1, LIAS, LIPT1, MTF1, NLRC4, NLRP1, NLRP3, NLRP6, NLRP7, NOD1, PDHA1, PDHB, PJVK, PLCG1, PRKACA, PYCARD, SCAF11, SLC31A1, TIRAP, TNF, TP53, TP63, TRIM63
Column: 41065_2023_288_MOESM1_ESM.txt--NFE
Caption: (https://www.ncbi.nlm.nih.gov/geo/) database. TCGA cohort was used for prognostic model construction while ICGC and GEO (GSE**1**)  Additional file 1. 70 pyroptosis-and-cuproptosis-related genes

Paper: PMC10353252
